Paper: PMC8709962
Gene lists read by software from the paper's tables and supplementary files (Rummagene). Names were converted to human gene symbols, whatever the organism studied; row order is not kept.

Column: 40478_2021_1304_MOESM2_ESM.docx-0-Genes_included_in_CORE_targeted_sequencing_assay_and_types_of_alterations_reported
Caption: Twenty-nine cases (4**2**)  Additional file 2: List of genes included in the CORE panel and types of alterations reported
Genes (18): AKT1 AKT2 AKT3 ALK AMER1 APC APLNR AR ARAF ARID1A ARID1B ARID2 ASXL1 ATM ATR ATRX AURKA AXL

Column: 40478_2021_1304_MOESM2_ESM.docx-0-Genes_included_in_CORE_targeted_sequencing_assay_and_types_of_alterations_reported_1
Caption: Twenty-nine cases (4**2**)  Additional file 2: List of genes included in the CORE panel and types of alterations reported
Genes (18): B2M BAP1 BCL2 BLM BRAF BRCA1 BRCA2 CBL CCND1 CCND2 CCND3 CCNE1 CD274 CD58 CDK12 CDK2 CDK4 CDK6

Column: 40478_2021_1304_MOESM2_ESM.docx-0-Genes_included_in_CORE_targeted_sequencing_assay_and_types_of_alterations_reported_2
Caption: Twenty-nine cases (4**2**)  Additional file 2: List of genes included in the CORE panel and types of alterations reported
Genes (18): CDKN1A CDKN1B CDKN2A CDKN2B CHEK2 CIITA CREBBP CTCF CTNNB1 DAXX DICER1 DNMT3A EGFR EP300 EPHA3 ERBB2 ERBB3 ERBB4

Column: 40478_2021_1304_MOESM2_ESM.docx-0-Genes_included_in_CORE_targeted_sequencing_assay_and_types_of_alterations_reported_3
Caption: Twenty-nine cases (4**2**)  Additional file 2: List of genes included in the CORE panel and types of alterations reported
Genes (17): ERG ESR1 EZH2 FAS FBXW7 FGF19 FGFR1 FGFR2 FGFR3 FGFR4 GATA3 GNA11 GNAQ GNAS H3-3A H3-3B HGF

Column: 40478_2021_1304_MOESM2_ESM.docx-0-Genes_included_in_CORE_targeted_sequencing_assay_and_types_of_alterations_reported_4
Caption: Twenty-nine cases (4**2**)  Additional file 2: List of genes included in the CORE panel and types of alterations reported
Genes (18): H3C14 H3C2 H3C3 HLA-A HLA-B HLA-C HNF1A HRAS IDH1 IDH2 IGF1R JAK1 JAK2 JAK3 JUN KDR KIT KLF4

Column: 40478_2021_1304_MOESM2_ESM.docx-0-Genes_included_in_CORE_targeted_sequencing_assay_and_types_of_alterations_reported_5
Caption: Twenty-nine cases (4**2**)  Additional file 2: List of genes included in the CORE panel and types of alterations reported
Genes (18): KMT2A KRAS MAP2K1 MAP2K2 MAP2K4 MAP3K1 MAPK1 MAX MCL1 MDM2 MED12 MEN1 MET MLH1 MSH2 MSH6 MTOR MUTYH

Column: 40478_2021_1304_MOESM2_ESM.docx-0-Genes_included_in_CORE_targeted_sequencing_assay_and_types_of_alterations_reported_6
Caption: Twenty-nine cases (4**2**)  Additional file 2: List of genes included in the CORE panel and types of alterations reported
Genes (18): MYB MYC MYCN NBN NF1 NF2 NFE2L2 NOTCH1 NOTCH2 NOTCH3 NOTCH4 NPM1 NRAS NTRK1 PALB2 PBRM1 PDCD1LG2 PDGFRA

Column: 40478_2021_1304_MOESM2_ESM.docx-0-Genes_included_in_CORE_targeted_sequencing_assay_and_types_of_alterations_reported_7
Caption: Twenty-nine cases (4**2**)  Additional file 2: List of genes included in the CORE panel and types of alterations reported
Genes (18): PDGFRB PHF6 PIK3CA PIK3CB PIK3R1 PMS2 POLE POLQ PPP2R1A PTCH1 PTEN PTPN11 RAC1 RAD21 RAD50 RAF1 RB1 RET

Column: 40478_2021_1304_MOESM2_ESM.docx-0-Genes_included_in_CORE_targeted_sequencing_assay_and_types_of_alterations_reported_8
Caption: Twenty-nine cases (4**2**)  Additional file 2: List of genes included in the CORE panel and types of alterations reported
Genes (18): RHOA RNF43 ROS1 RPL5 RUNX1 SETBP1 SETD2 SF3B1 SMAD4 SMARCA4 SMARCB1 SMO SOCS1 SPOP SRC STAG1 STAG2 STAT3

Column: 40478_2021_1304_MOESM2_ESM.docx-0-1
Caption: Twenty-nine cases (4**2**)  Additional file 2: List of genes included in the CORE panel and types of alterations reported
Genes (12): STAT5B STK11 SYK TERT TGFBR2 TP53 TSC1 TSC2 U2AF1 VHL WT1 YAP1

Column: 40478_2021_1304_MOESM3_ESM.xlsx-Supplementary_Table_2-Unnamed_1
Caption: The clinical-pathological features of the **3**  Additional file 3: Table 1. Clinical-pathological features and Tumor mutational burden of 39 GBMs enriched in giant cells. Cases are sorted by ID number. Table 2: List of somatic and germline mutations identified in all samples. Table 3. MMR mutations, MMR immunohistochemistry, MSI and TMB in 39 giant cell enriched GBMs. Cases are arranged by TMB
Genes (39): AR ARID1A ATR ATRX BRAF BRCA1 BRCA2 CDK4 CDKN2A CHEK2 CREBBP DICER1 DNMT3A EGFR FGFR2 FGFR3 KRAS MET MLH1 MSH2 MSH6 MTOR NF1 NOTCH4 PALB2 PDGFRA PIK3CA PIK3R1 POLE PTEN PTPN11 RB1 RNF43 SETD2 STAG2 TGFBR2 TP53 TSC1 TSC2

Column: 40478_2021_Article_1304.nxml--Unnamed_0
Caption: not different from that of the patients with IDH-wt GBM (P = 0.440) (Table **2**)  Comparison between the genetic alterations and TMB in the present 39 GBMs and in TGCA (PanCancer Atlas cohort) IDH-wt and IDH-mutant GBMsClinical featuresMean age; age rangeMale:FemaleTMB ***median; range; inter-quartile rangeMSI****Genetic alterationsTP53PTENCDKN2A/B hom delRB1NF1EGFR amplCDK4 amplATRXMSH6PIK3CAPIK3R1PDGFRAamplMSH2MDM2 amplMTORKIT amplKDRamplSETD2MLH1CREBBPDNMT3AMET amplARID1ATSC1TSC2EGFR mutationFGFR3FGFR2ARID2
Genes (27): ARID1A ARID2 ATRX CDK4 CREBBP DNMT3A EGFR FGFR2 FGFR3 KDR KIT MDM2 MET MLH1 MSH2 MSH6 MTOR NF1 PDGFRA PIK3CA PIK3R1 PTEN RB1 SETD2 TP53 TSC1 TSC2
